Paper: PMC3595112
Gene lists read by software from the paper's tables and supplementary files (Rummagene). Names were converted to human gene symbols, whatever the organism studied; row order is not kept.

Column: BMRI2013-326267.pdf-1-Unnamed_1
Genes (40): KIFC1, SPC24, BRCA2, CDK2, CCNE1, COL15A1, DSN1, LIG1, CLASP2, CCNE2, AURKB, NCAPG, CDCA8, KIF23, CDC7, NEK2, TEK, BLM, CDCA5, CDC25C, EREG, SPAG5, ZWINT, CDC6, HMGA2, NUF2, SPC25, NCAPH, ELK3, HELLS, NRP2, FOXC2, EDNRA, CDC25A, PML, SPHK1, PARD3B, NRP1, SCG2, ERCC6L

Column: BMRI2013-326267.pdf-2-Unnamed_1
Genes (39): FOS, MASP1, C3, STAT5B, SCG2, ROBO4, BMPR1B, MECOM, JAG1, CNOT9, TACR1, CACNA1A, GHR, GPR68, SBNO2, SRC, PTGS2, CCL2, EREG, LRP8, LIFR, SPN, COMT, NFKBIZ, RUNX1, CCR1, NOTCH4, PCSK1, SERPINA3, EPAS1, TLR4, TGFBR2, SERPINA1, KLKB1, NDST1, CXCL2, IL1R1, IRAK2, FN1

Column: BMRI2013-326267.pdf-3-Unnamed_1
Genes (14): ADORA2B, PLAUR, TNFAIP3, EGR1, IL6R, FOXP3, BCL10, EREG, PLA2G4A, PLAU, FOSL1, THBS1, FOS, PTGER4

Column: BMRI2013-326267.pdf-6-MORF4L2
Genes (34): COL11A1, CLEC3B, COL1A1, COL12A1, NR2F2, CENPF, VDR, RARB, SDC1, TBX5, TCF7L2, MSX2, BCL2, RXRA, GNAS, RUNX2, SIRT2, MEF2C, THRA, TBX3, ANXA2, NRG1, OBSL1, GJC1, GHR, SORT1, ADRB2, TBX2, CAV2, MBNL1, ACAN, NF1, TPM1, COL1A2

Column: BMRI2013-326267.pdf-7-Unnamed_0
Genes (17): ADAMTS5, TGFBR2, MMP16, TRAM2, KIAA1217, TBX3, COL1A2, ACVR2A, SOX9, CYTL1, MMP9, FOXC2, MMP3, ITGA2, ANKH, COL3A1, BMPR1B

Column: BMRI2013-326267.pdf-8-Gene_name; BMRI2013-326267.nxml--Gene_name
Caption: between the PC-treated and untreated hTERT-OA 13A FLSs by real-time RT-PCR were listed in **Table 3**  Differential expression confirmed by real-time RT-PCRBLMHELLSCCNE2CDC25CEGR1FOSL1PLAURPLA2G4APTGS2TACR1CCL2GPR68CACNA1AIGFBP5ADAMTS5COL1A2
Genes (16): FOSL1, IGFBP5, ADAMTS5, CDC25C, PLA2G4A, GPR68, EGR1, CCL2, CCNE2, HELLS, PTGS2, PLAUR, BLM, CACNA1A, COL1A2, TACR1

Column: BMRI2013-326267.nxml--Biological_process
Genes (53): TGFBR2, NR2F2, ANKH, BMPR1B, TCF7L2, MEF2C, TBX3, PRKRA, COL1A1, COL12A1, ADRB2, RARB, MORF4L2, MMP9, RXRA, TPM1, THRA, ADAMTS14, TRAM2, CENPF, NRG1, MSX2, ADAMTS5, CACNB4, RUNX2, OBSL1, GJC1, GNAS, COL11A1, FOXC2, SDC1, COL1A2, SORT1, TNFRSF11B, SIRT2, MBNL1, CLEC3B, SOX9, ITGA2, NF1, TBX5, TBX2, ACAN, JAG1, IGFBP4, MMP16, GHR, CAV2, CYTL1, VDR, BCL2, ACVR2A, KIAA1217
